Gene lists read by software from the paper's tables and supplementary files (Rummagene). Names were converted to human gene symbols, whatever the organism studied; row order is not kept.

Genes (11): PRG4 GAPDH SOX9 ITGA10 ITGA1 ITGA5 ITGA11 ACAN ITGA2 COL1A1 COL2A1
Column: ijms-26-07826.nxml-Table_2-Primers

Paper: PMC12386457
